Paper: PMC7084525
Gene lists read by software from the paper's tables and supplementary files (Rummagene). Names were converted to human gene symbols, whatever the organism studied; row order is not kept.

Column: ijms-21-01848.nxml--EMT_Genes
Caption: and the TGF-β pathways similarly exhibited significant DNA methylation alterations (see Figure 3B and **Table A1**)  List of genes displaying EMT-related DNA methylation alterations upon IPA analysis of the EMT, Wnt/β-cat and TGF-β canonical pathways, including common genes between EMT/Wnt/β-cat or EMT/TGF-β canonical pathwaysSMAD3HRASMAP2K2SOS1GRB2
Genes (39): WNT3, AKT2, FZD9, PIK3R1, FGFRL1, CDH1, WNT6, CDH12, TYK2, FGF19, TWIST2, SMAD3, NFKB2, WNT11, FZD6, TCF3, PIK3C2B, MMP2, JAG2, MET, PARD6G, ZEB1, WNT4, WNT7B, AXIN1, HRAS, FGF12, MAP2K2, FGFR3, IRS2, FGFR2, WNT9A, FOXC2, IRS1, PIK3R4, TLR9, WNT5B, TGFB1, LEF1

Column: ijms-21-01848.nxml--Wnt_β-Cat_Genes
Genes (39): FZD8, RELA, WNT2, FGF23, NOTCH1, PIK3R2, WNT1, FGF11, HNF1A, KLB, WNT2B, RBPJ, ESRP2, GRB2, AKT1, PDGFD, JAK3, FGF21, FGF5, FGF14, KL, FGF13, TCF7L1, DVL1, MAP2K7, ZEB2, SOS1, EGFR, FGF8, FGF20, WNT9B, TGFB2, WNT3A, FGF3, EGR1, FGF4, WNT10A, TWIST1, FZD10

Column: ijms-21-01848.nxml--TGF-β_Genes
Genes (40): PPP2R5B, FZD6, LEF1, CDH1, TLE1, HNF1A, CDH12, SFRP1, AKT2, SFRP2, WNT1, FZD10, FZD9, ACVR1B, TGFB1, WNT3, WNT5B, AXIN2, TLE3, WNT7B, AXIN1, CSNK1D, RARA, PPM1J, TCF3, WNT6, WNT2, FRZB, MAP4K1, SOX1, SOX13, MYC, FRAT1, MARK2, CSNK1G2, WNT4, CDKN2A, CREBBP, SOX8, WNT9A

Column: ijms-21-01848.nxml--Common_EMT_Wnt_β-Cat_Genes
Genes (29): JUN, UBA52, FZD8, SOX3, SOX11, DVL1, CSNK1G3, WNT11, DKKL1, CSNK2B, TGFB2, NR5A2, SOX6, WNT10A, TCF7L1, WNT2B, WNT3A, SOX7, SOX14, WNT9B, PPP2R5E, AKT1, EP300, DKK3, APC2, SOX15, LRP5, CDH3, LRP1

Column: ijms-21-01848.nxml--Common_EMT_TGF-β_Genes
Genes (39): SOS1, SKI, TRAF6, TGFB1, NKX2-5, SMAD3, SMAD6, BMP4, TGIF1, EP300, RUNX3, MAPK9, PMEPA1, ACVR1B, FOXH1, CREBBP, MAPK11, SMAD7, MAP2K2, BCL2, MAP4K1, HNF4A, HRAS, MAPK13, IRF7, PITX2, INHA, SMURF2, FOS, TGFB2, MAPK12, TLX2, ZNF423, BMP7, JUN, INHBB, BMPR1B, VDR, GRB2

Column: ijms-21-01848.nxml--Unnamed_5
Genes (27): CDH1, FZD8, FZD10, WNT9A, HNF1A, AKT2, TCF3, WNT3A, WNT2, DVL1, CDH12, WNT2B, WNT5B, AXIN1, WNT3, WNT9B, WNT6, FZD9, LEF1, WNT1, TCF7L1, WNT11, FZD6, WNT7B, AKT1, WNT4, WNT10A

Column: ijms-21-01848.nxml--Unnamed_6
Genes (5): MAP2K2, SOS1, GRB2, HRAS, SMAD3
